Source: Rummagene, which extracts columns of genes from supplementary tables. Genes are given as human symbols even where the study used another organism, and not in the table's order.

Genes (7): CCNB1, YBX2, ZSCAN4, MOS, DPPA2, BMP15, GDF9
Column: jast-67-6-1215.nxml-Table_2-Genes

Paper: PMC12715448
